Gene lists read by software from the paper's tables and supplementary files (Rummagene). Names were converted to human gene symbols, whatever the organism studied; row order is not kept.

Genes (13): NOVA2, ELAVL2, HNRNPD, ELAVL4, ZFP36L2, ELAVL3, PTBP1, SRSF9, ELAVL1, PCBP2, SRSF2, TIA1, NOVA1
Column: pone.0116899.s007.xls-Sheet1-Unnamed_1
Caption: of several AUBPs, including Elav-like proteins, Tis11d and AUF-1, mainly through these conserved AREs (**S3 Table**)  In silico analysis of Bcl2 ARE-rich sequence and its interaction with RBPs. In silico prediction of RBPs binding to the Bcl2 ARE-rich sequence (catRAPID omics).(XLS)  Click here for additional data file

Paper: PMC4332480
